Paper: PMC12210298
Source: Rummagene, which extracts columns of genes from supplementary tables. Genes are given as human symbols even where the study used another organism, and not in the table's order.

Column: main.nxml-Table_4-Unnamed_0
Genes (11): CAPN2, FBXO32, PSMA1, SQSTM1, UBB, MUL1, UVRAG, TRIM63, CTSB, ATG12, BNIP3

Column: mmc1.docx-1-Symbol
Genes (11): TRIM63, CTSB, MUL1, CAPN2, BNIP3, ATG12, ATG4B, SQSTM1, UBB, FBXO32, PSMA1
